Source: Rummagene, which extracts columns of genes from supplementary tables. Genes are given as human symbols even where the study used another organism, and not in the table's order.

Genes (10): ATP5PF, F10, F11, F12, F2, F3, F5, F7, F8, F9
Column: mmc3.xlsx-Summary-T1-Table_S2_Mass_spec_analysis_of_plasma_EV_samples_from_pooled_and_individual_mice_Related_to_Fig_6

Genes (13): A1BG, F13A1, GUCY2C, IGF1, LOXL1, PCSK9, POMC, PRG4, PROS1, SAA1, SAA2, TESK2, THBS4
Column: mmc5.xlsx-table_supporting_Fig6D-Unnamed_1

Paper: PMC12158500
